Paper: PMC7947887
Gene lists read by software from the paper's tables and supplementary files (Rummagene). Names were converted to human gene symbols, whatever the organism studied; row order is not kept.

Column: Table_1.docx-0-Primer_Mouse
Caption: control. The used primers and their sequences can be found in supplementary sections ( **Supplementary Table 1**)  Click here for additional data file
Genes (9): CD69 GAPDH IL10 IL13 IL2 IL4 IL5 IL6 TFRC
